Paper: PMC8821084
Source: Rummagene, which extracts columns of genes from supplementary tables. Genes are given as human symbols even where the study used another organism, and not in the table's order.

Column: 10875_2021_1147_MOESM1_ESM.docx-1-Gene
Caption: the distribution of immunoglobulins for each patient in both groups is shown in Figure **S1**  Supplementary file1 (766 21 KB)
Genes (5): GOLGA8J HLA-DRB5 MUC4 MUC6 VWA3B

Column: 10875_2021_1147_MOESM1_ESM.docx-11-Gene
Caption: the distribution of immunoglobulins for each patient in both groups is shown in Figure **S1**  Supplementary file1 (766 21 KB)
Genes (109): ACOX2 ADGRF1 ADRB2 AGAP3 AMBN APC APOBEC3H AR ASPG BTNL2 CCDC137 CCDC180 CD276 CFAP47 CFHR1 CNDP2 CPB2 CTAG2 DHDH DHX38 ERVW-1 FAM114A1 FANCM FCGBP FLG GOLGA6L10 GZMH H4C8 HECTD1 HGS HLA-B HLA-DRB1 HLA-DRB5 IFNA16 INTS4 IRGC KANSL1 KCNK16 KIAA1549 KIR2DS4 KLC4 KRTAP1-1 KRTAP10-7 KRTAP5-5 LAMB1 LLGL2 LRIT2 LRRC71 MAPT MAST3 MDC1 MICAL2 MKI67 MOV10 MTCL3 MUC19 MUC21 MUC4 MUC5AC MUC5B NBPF20 NBPF3 NLRC4 NT5C3B NXPE1 OR2T4 OR4A16 OR4K15 OR51M1 PCDH8 PCDHB16 PCDHB7 PCDHB9 PHLPP1 PIGR PLEKHM1 PYROXD2 QRICH2 RLIM RRP36 RRP7A RYR1 SELENOO SERPINB10 SERPINB2 SIRPA SIRPB1 SLC25A5 SLX4 SNX19 SOWAHB SPDYE16 SPPL2C SYCE1 TAS2R43 TGM4 TREML4 UGT1A5 UGT2B7 UNC5D VWDE WDR90 XIRP2 ZC3H13 ZDHHC8 ZNF417 ZNF492 ZNF534 ZNF844

Column: 10875_2021_Article_1147.nxml--Gene
Caption: interest were found. Finally, there were seven variants whose specifications are provided in Table **2**  Identification of significant variants based on MAF and SIFT/CADD criteria between A-T patients with CSR-N and A-T patients with CSR-D. Hom homozygous, Het heterozygousProtectiveHLA-DRB5KIR3DL154,818,479GOLGA8JMUC6RiskGXYLT142,087,869MUC4VWA3B
Genes (7): GOLGA8J GXYLT1 HLA-DRB5 KIR3DL1 MUC4 MUC6 VWA3B
